Paper: PMC6556150
Source: Rummagene, which extracts columns of genes from supplementary tables. Genes are given as human symbols even where the study used another organism, and not in the table's order.

Column: v1.xml-Table_1-target
Genes (6): CCR5, CCR9, CXCR1, CXCR4, FFAR1, P2RY12
